Paper: PMC8246720
Source: Rummagene, which extracts columns of genes from supplementary tables. Genes are given as human symbols even where the study used another organism, and not in the table's order.

Column: JDV-35-1143-s003.docx-1-Recombinant_Protein
Caption: Table S1. Binding affinities to IL‐17A, IL‐17F and IL‐17AF from different species Table S2. Recombinant proteins and antibodies used for binding assay  Click here for additional data file
Genes (5): IL17C, IL17B, IL17F, IL17D, IL17A
